Paper: PMC10626732
Source: Rummagene, which extracts columns of genes from supplementary tables. Genes are given as human symbols even where the study used another organism, and not in the table's order.

Column: 13058_2023_1730_MOESM11_ESM.xlsx-sT_sig_Promoters_SGBCC_B-Unnamed_5
Caption: types (only for blood specimens), year of breast cancer diagnosis, and ethnicity (Additional files **11**)  Additional file 11. Association between chemotherapy and DNA methylation in 40,271 promoter regions in 1,808 breast cancer patients with blood specimens (1,066 treated and 742 not treated with chemotherapy). Presented here are associations that reached statistical significance at a Bonferroni threshold p-value (p<1.24e-6) in either unadjusted analysis or after adjustments for batch, immune cell content (LUMP), cell types, year of breast cancer diagnosis, and ethnicity. Standard error = stdev.unscaled * s2.post
Genes (1553): A1CF, A2M, AADACL2, ABCA2, ABCA6, ABCA7, ABCA8, ABCB11, ABCB9, ABRA, ACACB, ACADL, ACE, ACKR5, ACP3, ACSL5, ACVRL1, ADAD1, ADAM10, ADAM7, ADGRF1, ADGRG3, ADH1B, ADH6, ADHFE1, ADIPOR1, ADM5, ADORA2A, ADORA2B, ADSS2, AFM, AFP, AGL, AGMO, AGO4, AGR2, AGTR2, AGTRAP, AHCYL2, AHNAK, AIF1, AIF1L, AKNA, AKR1C1, ALDH2, AMBN, AMDHD2, AMELX, AMMECR1L, AMPD1, AMTN, ANAPC5, ANKEF1, ANKRD22, ANKRD23, ANKRD39, ANKRD44, ANO10, ANO3, ANP32A, ANXA13, ANXA2R, AOC2, AP2A1, APH1B, APLP2, APMAP, APOBEC4, APOD, APOE, APOL1, AQP3, ARAP1, ARAP2, ARHGAP20, ARHGAP42, ARHGAP9, ARHGEF1, ARHGEF15, ARHGEF33, ARL6, ARLN, ARPC5L, ARRDC5, ART4, ASAH2, ASCC1, ASCL3, ASGR2, ASIC5, ASXL1, ATAD5, ATF7, ATF7IP2, ATG16L2, ATG7, ATIC, ATL3, ATOH7, ATP10B, ATP10D, ATP11A, ATP5MC3, ATP6V1E1, ATP6V1G3, AUH, AUNIP, AVPI1, AVPR1B, AZU1, B3GNT5, B4GALT1, B4GALT2, BBC3, BCL6, BCL7A, BCO1, BEX2, BICRAL, BID, BIRC6, BIVM, BLNK, BLTP2, BMAL2, BMP10, BMPR1B, BRAP, BRAT1, BRCA2, BRF1, BROX, BTBD19, BUB1, C10orf67, C10orf95, C14orf119, C16orf46, C18orf32, C1QBP, C1orf105, C1orf122, C1orf185, C1orf56, C2orf80, C3AR1, C3orf70, C4BPB, C4orf17, C4orf36, C6, C8A, CA13, CABP4, CABS1, CAD, CALCOCO2, CALHM5, CAMKK1, CAMKK2, CAPG, CARF, CARS1, CATSPERB, CBS, CBY3, CCDC12, CCDC121, CCDC154, CCDC172, CCDC18, CCDC191, CCDC198, CCDC25, CCDC27, CCDC47, CCDC69, CCDC70, CCDC88A, CCDC91, CCDC97, CCDC9B, CCL20, CCL28, CCM2, CCNY, CCR1, CCRL2, CCSER2, CD14, CD177, CD180, CD1D, CD244, CD274, CD300LB, CD33, CD4, CD53, CD6, CD68, CD86, CD93, CDC50A, CDH12, CDH18, CDH19, CDHR4, CDKL4, CDRT4, CENPE, CEP85L, CES3, CFAP300, CFAP410, CFAP68, CFAP97D1, CFHR5, CFI, CFLAR, CFTR, CGA, CHI3L1, CHI3L2, CHMP4B, CHMP7, CHRM3, CIRSR, CISD3, CKAP4, CKAP5, CLC, CLCA1, CLDN10, CLDN12, CLDN20, CLDN4, CLEC2A, CLEC2B, CLEC4C, CLEC5A, CLIC5, CLIP4, CLNK, CLRN3, CLTB, CMKLR1, CMTM3, CNBP, CNOT8, CNST, COG6, COG8, COL11A2, COL24A1, COL28A1, COL6A6, COLEC10, COLGALT2, COMMD3, COMMD3-BMI1, COPZ2, COQ7, COX7A2, COX7B2, COX8C, COXFA4, CPA2, CPA3, CPA6, CPLX4, CPNE6, CPSF3, CPSF4L, CR2, CREB3L4, CREG1, CRHR2, CRISP1, CRNKL1, CRYAB, CRYGS, CRYZL1, CSE1L, CSF2, CSF3, CSGALNACT1, CSN2, CSN3, CST7, CSTA, CTNNB1, CTSG, CTXN1, CWH43, CXCL11, CXCR5, CXCR6, CXXC1, CYB561, CYB561D1, CYBC1, CYCS, CYFIP2, CYP1A2, CYP2C18, CYP4F3, CYP7A1, CYRIA, CYTH4, DAB1, DAB2, DAOA, DAP, DCAF13, DCAF16, DCN, DCP1B, DCTD, DDB1, DDR1, DDX18, DDX24, DDX59, DEFB113, DEFB132, DENND2A, DENND4B, DERA, DFFA, DHRS11, DHRS12, DHX37, DIS3L, DLX1, DMC1, DMP1, DNAI4, DNAJB2, DNAJB6, DNAJC4, DNAJC5B, DNTT, DOK2, DOLK, DONSON, DPEP2, DPH6, DPP8, DPY19L3, DRC8, DRD3, DSCAML1, DSG4, DSTNP4, DTNA, DUSP10, DUSP3, DYDC2, DYNC1I1, DYNLT4, DYSF, DYTN, ECH1, ECM2, EDAR, EEF1AKMT1, EEF1G, EEIG1, EFCAB9, EFEMP1, EHD3, EHF, ELANE, ELOVL2, ELP5, EN2, ENAM, ENC1, ENDOU, ENO1, ENO2, ENTPD5, EPDR1, EPN3, EPS15, EPS8, ERCC3, ERICH2, ERMARD, ERP27, ETAA1, ETS1, ETV3, ETV5, EVA1B, EVPLL, EXD2, EXOC4, EXOSC10, EXOSC7, EXT1, F12, F9, FABP12, FABP2, FABP4, FABP9, FAM131A, FAM133B, FAM13B, FAM168A, FAM186A, FAM186B, FAM216B, FAM221A, FANCL, FAS, FASN, FBL, FBXO24, FBXO38, FBXO4, FCAMR, FCGR3A, FCRL5, FCRLB, FDCSP, FDX2, FDXACB1, FGB, FKBP11, FKBP5, FKBP7, FLNC, FLOT2, FMNL1, FOXE3, FOXJ2, FOXO3B, FSCB, FTSJ3, FUT4, FUT7, FXYD2, FYRD1, FZD6, FZR1, GABRR2, GALNT1, GALNTL6, GAPDH, GARRE1, GAST, GATAD2B, GATD3, GBA3, GBP2, GCG, GCH1, GCM1, GCN1, GDPD5, GFI1, GFPT1, GHITM, GHRL, GJA1, GJA9, GK2, GK5, GKAP1, GKN2, GLIPR1L1, GLT1D1, GLUL, GLYATL3, GNAT3, GNB5, GNG10, GNRHR, GOLGA1, GOLM2, GORAB, GP6, GPA33, GPATCH11, GPHA2, GPR141, GPR146, GPR148, GPR15, GPR151, GPR152, GPR15LG, GPR171, GPR21, GPR31, GPR37L1, GPR82, GPR87, GPRC5D, GPRC6A, GPX1, GPX4, GPX6, GRAMD1A, GRAMD1B, GREB1, GRN, GRXCR1, GSDMC, GSTA2, GTF2H3, GTF2H4, GTPBP10, GUCA1C, GULP1, GYG1, GYPC, GZMB, GZMH, H1-5, H2AC12, H2BC11, H2BC12, H2BC13, H2BC14, H2BC17, H2BC18, H3C13, H4C11, H4C12, H4C3, H4C9, H6PD, HAO2, HASPIN, HCLS1, HCRTR2, HEG1, HEPN1, HEXA, HGD, HHLA1, HHLA2, HINT2, HIVEP1, HJV, HK1, HMGCR, HNRNPLL, HOMEZ, HOXA9, HOXB4, HRH4, HSD17B11, HSD3B1, HSD3B2, HSD3B7, HSF2, HSH2D, HTN1, HTR1F, HTR2B, HTR3C, HTRA3, HYAL1, ICOS, IDI2, IDO2, IER3IP1, IFFO1, IFI27L1, IFIT1B, IFITM1, IFNA13, IFNA14, IFNA16, IFNB1, IFNG, IFNGR1, IFNK, IFNL4, IGIP, IKBKE, IL10, IL17F, IL18, IL19, IL1R1, IL2, IL20RB, IL23A, IL36A, IL6R, IL7R, ILKAP, IMPDH2, IMPG1, IMPG2, ING4, INPP4A, INPP5A, INPP5B, INSIG2, INSM2, INTS14, INTS6, IP6K1, IRAG1, IRAG2, IRAK3, IRF7, ISG20L2, ITFG1, ITGA2, ITGA5, ITGA8, ITGAX, ITGB6, ITIH1, JADE1, JAK1, JAK3, JAM3, JAML, JAZF1, JRK, KANK2, KATNBL1, KCNC2, KCNE1, KCNH5, KCNK5, KCTD11, KCTD13, KCTD4, KDELR1, KDM8, KHK, KIAA0232, KIAA0408, KIAA0586, KIAA1549L, KIF14, KIF21B, KIF4B, KIFAP3, KLB, KLF16, KLHDC1, KLHDC8A, KLHL28, KLHL30, KLHL41, KLRF2, KMT5A, KPNA1, KPNA2, KRT12, KRT77, KRTAP1-3, KRTAP13-1, KRTAP15-1, KRTAP16-1, KRTAP19-2, KRTAP19-7, KRTAP2-4, KRTAP20-2, KRTAP21-2, KRTAP21-3, KRTAP22-1, KRTAP22-2, KRTAP25-1, KRTAP26-1, KRTAP4-1, KRTAP6-3, KSR1, KTI12, KYNU, L2HGDH, LAMB4, LBH, LDHB, LDLR, LDLRAD2, LENEP, LGALS1, LGALS12, LGSN, LILRA1, LILRA3, LIME1, LIN37, LIN9, LIPC, LIPE, LIPF, LIPI, LIPJ, LIPT1, LLGL2, LMAN1L, LMBRD1, LMNTD2, LMO4, LMO7, LOXL1, LPCAT2, LRG1, LRRC39, LRRC47, LRRC66, LRRC73, LRRC8B, LRRK1, LRSAM1, LRTM1, LSM12, LSM4, LSM6, LST1, LTBP3, LTV1, LY6G5B, LY96, LYG1, LYPD1, LYPD8, LYVE1, LYZ, LYZL6, MAB21L1, MAB21L2, MACF1, MADD, MAGOHB, MALT1, MAP3K11, MAP3K4, MAPKAPK3, MAPKBP1, MARCO, MARF1, MATR3, MBD1, MBD2, MBIP, MCEMP1, MDP1, MED11, MEF2C, MEFV, MEI4, MEIOB, MEP1A, MERTK, MESP2, METTL23, METTL25B, METTL6, MFSD2A, MGAT3, MGLL, MICAL1, MISFA, MLH3, MLLT11, MMP15, MMP19, MMP7, MMRN1, MMRN2, MOB3B, MOGS, MORC3, MORN1, MPO, MPP3, MPP7, MPV17, MRAP, MRM1, MROH2B, MRPL2, MRPL24, MRPL36, MRPL38, MRPL44, MRPL51, MS4A1, MS4A14, MS4A3, MS4A7, MSH5, MSL1, MSL2, MSN, MSTN, MT2A, MTO1, MTRES1, MTURN, MTUS2, MUTYH, MVB12A, MYADM, MYBPC3, MYCBP, MYG1, MYH1, MYH15, MYH2, MYH8, MYLIP, MYLK2, MYO15B, MYO18A, MYO1A, MYO1G, MYPN, MYRFL, MZB1, NAA20, NACA2, NAGK, NANOGP8, NARF, NBPF10, NCF4, NCK1, NCKAP1, NCLN, NCOA3, NDRG1, NDUFS5, NDUFS8, NDUFV1, NEB, NEBL, NECAB1, NEK10, NFE2, NFE2L3, NFKBIE, NFKBIZ, NFU1, NGFR, NIBAN2, NKG7, NLRC4, NLRP9, NLRX1, NME6, NME9, NMUR2, NNMT, NOCT, NOL7, NOP2, NOX3, NPM3, NPS, NPTN, NR1D2, NR5A2, NREP, NSL1, NSRP1, NSUN3, NT5C2, NT5C3A, NTRK1, NUCKS1, NUGGC, NUMB, NUMBL, NUP107, NXPE1, NXPE4, ODC1, OGG1, OGN, OIT3, OMA1, OMG, OOSP1, OPN5, OPRPN, OR10A5, OR10A7, OR10C1, OR10P1, OR10W1, OR11G2, OR12D2, OR13A1, OR13C2, OR13C8, OR13C9, OR13D1, OR13F1, OR13G1, OR1A1, OR1D2, OR1J2, OR1L4, OR1Q1, OR2A2, OR2AP1, OR2AT4, OR2B3, OR2D3, OR2F1, OR2F2, OR2G6, OR2J1, OR2L2, OR2L8, OR2M3, OR2M4, OR2M5, OR2T1, OR2T6, OR2T8, OR4D1, OR4D10, OR4D2, OR4D9, OR4K2, OR51A7, OR51B4, OR51C1, OR51L1, OR51S1, OR52A5, OR52D1, OR52E8, OR52I1, OR52K2, OR52N2, OR52W1, OR56A1, OR56B1, OR5B3, OR5D18, OR5F1, OR5K2, OR5L2, OR5M1, OR5M11, OR5M9, OR6A2, OR6C2, OR6C3, OR6C70, OR6C74, OR6C75, OR6F1, OR6X1, OR8D2, OR8G1, OR8G5, OR8J1, OR8K5, OR8U1, OR9G1, ORAI3, OSM, OST4, OTUD7B, OVCA2, OXNAD1, P2RY13, P3H3, P4HA2, PABIR1, PADI6, PAK6, PAQR7, PASD1, PAXBP1, PCK2, PCNX3, PDCD1, PDCD2, PDCL, PDE1A, PDE4A, PDF, PDHB, PDIA3, PDIA4, PDIA5, PDP2, PDPK1, PECR, PES1, PGAP1, PGGT1B, PGPEP1L, PHF19, PHF20L1, PHF3, PHLDA1, PHYHD1, PHYKPL, PIAS1, PICALM, PIDD1, PIGF, PIGH, PIGS, PIK3C2G, PIK3CB, PIK3R5, PITPNA, PITPNM2, PIWIL4, PLA1A, PLA2G5, PLAAT1, PLAAT4, PLCB2, PLCXD2, PLD4, PLEKHA3, PLEKHA5, PLEKHG4, PLEKHG7, PLET1, PLK4, PLXNA3, PLXNB1, PLXNC1, PMCH, PMF1, PMF1-BGLAP, PMP2, PNLIP, PNLIPRP3, POLE4, POLR3GL, POSTN, POTEE, POU1F1, POU2AF2, PPAT, PPOX, PPP1R12B, PPP1R18, PPP1R27, PPP1R3E, PPP2R2D, PPP3CA, PPP3R1, PRAM1, PRDM11, PRDX1, PRG3, PRKACG, PRKD1, PRKD2, PRL, PRM3, PROM2, PROSER2, PRPS1L1, PRRT1, PRTFDC1, PSKH2, PSMA6, PTAFR, PTGDS, PTGER1, PTGR2, PTH, PTH2R, PTK7, PTPN6, PTPN7, PTPRB, PTPRZ1, PTTG1, PTX3, PUM2, PXN, PYM1, QDPR, QPRT, RAB11FIP1, RAB24, RAB27A, RAB5A, RAB5B, RAD23A, RAD50, RADX, RALBP1, RALGAPA1, RAMACL, RBM19, RBM34, RBMS1, RBMS2, RCN2, RCOR2, REG3A, REG3G, RETREG1, RFPL4B, RFX8, RGS14, RHBDD2, RHNO1, RILP, RIMOC1, RIPOR1, RMDN1, RMDN2, RNASE1, RNASE10, RNASE3, RNASE9, RNF115, RNF126, RNF145, RNF146, RNF148, RNF149, RNF181, RNF182, RNF215, RNF216, RNF26, RNF43, RNLS, ROM1, RORC, RPA3, RPL10A, RPL27A, RPRD1A, RPS9, RPTN, RPUSD3, RRAGD, RRM2, RRP36, RSPH3, RSRC1, RSU1, RTL6, RUNX3, RUSF1, RXFP4, RXRA, S100A5, S100A9, SACK1E, SACM1L, SAG, SAMHD1, SAMSN1, SAP25, SARNP, SASH1, SAXO5, SCAF11, SCIMP, SCLT1, SCOC, SCRG1, SCYL1, SDCBP2, SDHD, SDSL, SEC14L6, SEC22B, SELE, SELENBP1, SELP, SEM1, SEMA3A, SEMA4F, SERBP1, SERPINA1, SERPINB13, SERPINB4, SERPINE3, SESN3, SETD4, SF3A2, SF3B4, SFN, SFRP4, SGO2, SH2D3C, SH2D6, SHCBP1L, SHOC1, SHOX2, SHPRH, SIDT1, SIGLEC12, SIGLEC9, SIK3, SKIL, SLAMF8, SLC12A7, SLC12A8, SLC13A1, SLC15A5, SLC16A4, SLC16A9, SLC18A2, SLC22A14, SLC22A24, SLC22A9, SLC23A1, SLC25A4, SLC26A3, SLC27A4, SLC28A3, SLC2A14, SLC2A8, SLC35G2, SLC35G6, SLC35H1, SLC39A2, SLC39A5, SLC39A8, SLC43A3, SLC44A4, SLC46A3, SLC48A1, SLC61A1, SLC67A1, SLC6A16, SLC7A13, SLC9A9, SLCO6A1, SLPI, SMAD9, SMAP1, SMARCC1, SMCO3, SMDT1, SMG6, SMG8, SMIM14, SMIM20, SMIM23, SMOX, SMR3A, SNCA, SNTN, SNX10, SNX24, SOCS3, SORL1, SOS2, SOX15, SP5, SPAG1, SPATA13, SPATA16, SPATA4, SPATS2L, SPCS1, SPINK8, SPMIP7, SPOCK3, SPON2, SPRYD3, SQLE, SRD5A3, SREBF1, SRRD, SRSF8, SSH3, SSMEM1, ST3GAL1, ST3GAL4, ST3GAL6, STAB1, STAMBPL1, STAR, STARD10, STARD13, STARD3, STARD5, STARD6, STAT4, STAT5A, STEAP4, STK31, STK4, STK40, STKLD1, STRA8, STRAP, STUM, STX19, STX5, SUDS3, SULT1C3, SULT2A1, SUN3, SUPT16H, SUSD6, SVOPL, SYN1, SYNE3, SYPL1, SYS1, SYTL5, TAAR6, TAAR8, TAAR9, TAF2, TAGAP, TANC2, TANK, TARBP1, TAS2R16, TAS2R19, TAS2R30, TAS2R39, TAS2R4, TAS2R46, TAS2R7, TAS2R8, TAS2R9, TBC1D22B, TBC1D32, TBC1D9B, TBX6, TCEA1, TCERG1, TCP11, TCTN3, TECTA, TEP1, TERB1, TERB2, TET3, TEX10, TEX12, THAP3, THOC6, TIAL1, TJP3, TLR2, TM4SF1, TM4SF19, TM4SF20, TM4SF4, TMC6, TMEM100, TMEM11, TMEM144, TMEM150A, TMEM150B, TMEM154, TMEM167A, TMEM169, TMEM17, TMEM179B, TMEM207, TMEM209, TMEM212, TMEM218, TMEM253, TMEM50B, TMEM79, TMEM8B, TMOD4, TMPRSS11B, TMPRSS11E, TMPRSS11F, TNFAIP3, TNFAIP6, TNFRSF13B, TNFRSF8, TNFSF14, TNFSF18, TNFSF4, TNIP1, TNRC6C, TNS1, TOP1MT, TOP3A, TOR1AIP2, TOR2A, TOR3A, TP63, TPCN2, TPD52L1, TPI1, TPK1, TRAF7, TRDN, TREM1, TREM2, TRIM11, TRIM22, TRIM39-RPP21, TRIM69, TRIM77, TRIR, TRMT2A, TRNAU1AP, TRPM6, TRPM7, TRRAP, TSBP1, TSGA10, TSHB, TSLP, TSPAN17, TSPYL1, TSTD3P, TTC1, TTC23, TTC31, TTC33, TTLL5, TUBA4A, TUBA4B, TUBAL3, TUBGCP4, TULP3, TULP4, TUSC1, TUT1, TWF1, TXK, TXNDC12, TXNDC5, TYR, TYRO3, TYROBP, TZMP1, UBE2D2, UBE2D4, UBE2E1, UBE2J1, UBE2Q1, UBE3C, UBXN1, UBXN10, UCKL1, UCN2, UGT1A10, UGT2A1, UGT2A3, UHRF1, ULK3, UNC119B, UNC13C, UNC50, UPK2, UPP1, USB1, USP21, USP22, UXS1, VANGL1, VAPB, VARS2, VASN, VCF1, VEPH1, VGF, VILL, VIP, VN1R2, VN1R5, VPS37C, VTI1A, VWCE, VWF, WDR25, WDR36, WDR59, WDR64, WDR7, WDR77, WDR83OS, WDSUB1, WIPI2, WNT16, XIRP2, XPO6, XRCC6, XXYLT1, ZAR1L, ZBP1, ZBTB18, ZBTB3, ZBTB37, ZBTB38, ZBTB40, ZBTB47, ZCCHC24, ZDHHC18, ZEB2, ZFP1, ZFP36L1, ZFP91, ZFPL1, ZFYVE26, ZFYVE9, ZMAT3, ZMYM6, ZNF165, ZNF177, ZNF217, ZNF25, ZNF253, ZNF254, ZNF267, ZNF280B, ZNF30, ZNF337, ZNF33B, ZNF358, ZNF428, ZNF467, ZNF518A, ZNF532, ZNF557, ZNF559, ZNF559-ZNF177, ZNF592, ZNF644, ZNF654, ZNF729, ZNF74, ZNF747, ZNF766, ZNF782, ZNF91, ZNF92, ZNFX1, ZNHIT1, ZP1, ZRANB1, ZSCAN12, ZSWIM5, ZYX

Column: 13058_2023_1730_MOESM12_ESM.xlsx-sT_sig_Promoters_SGBCC_S-Unnamed_5
Caption: for blood specimens, year of breast cancer diagnosis, and ethnicity (Additional files 11 and **12**)  Additional file 12. Association between chemotherapy and DNA methylation in 40,271 promoter regions in 337 breast cancer patients with saliva specimens (207 treated and 130 not treated with chemotherapy). Presented here are associations that reached statistical significance at a Bonferroni threshold p-value (p<1.24e-6) in either unadjusted analysis or after adjustments for batch, immune cell content (LUMP), year of breast cancer diagnosis, and ethnicity. Standard error = stdev.unscaled * s2.post
Genes (20): ACKR5, ACSL5, AKNA, B4GALT1, CD2BP2, COL11A2, DENND4B, DNAJC4, EPN3, FBXO24, KCTD11, MAPKBP1, MKLN1, NR5A1, ORAI3, PAK6, PTGDS, RXFP4, TREM2, VASN

Column: 13058_2023_1730_MOESM4_ESM.xlsx-sT_sig_Promoters-Unnamed_5
Caption: remained significantly associated with chemotherapy after adjustments and correction for multiple testing (p < 8.**4**)  Additional file 4. Association between chemotherapy and DNA methylation in promoter regions (pre- and post-chemotherapy paired samples in 125 breast cancer patients). Presented here are associations that reached statistical significance at a Bonferroni threshold p-value of <1.21e-6. Standard error = stdev.unscaled * s2.post
Genes (103): ADM5, AKNA, AVPR1B, B4GALT1, BCL9, BCO1, BID, BMAL2, C1orf56, C4orf36, CCDC25, CCDC97, CD4, CEP85L, CERK, CFI, CKAP4, CPT1C, CSF2, CYP2C18, CYRIA, DCAF16, DCTD, DNAJB2, DNALI1, DNTT, DTX3, EFNA3, EFNA4, ENO2, FAM20C, FDX2, FOXJ2, GP6, GRK6, HDDC2, HOXA4, HTR2B, IER5L, IL27RA, IRAG1, ISG20L2, ITGA2, JADE1, KBTBD13, KCTD11, KHK, KRTCAP3, LGALS1, LIPA, LY96, MALT1, MEF2D, MLLT11, MRPL38, MYO18A, NCOA3, NCR1, NDUFS5, NIT2, NRIP2, PITPNA, PRX, PUM2, RASL12, RETREG1, RHOH, RNF126, RNF182, RUSF1, RXRA, SCOC, SEMA4C, SETD4, SH2D3C, SLC18A2, SLC35H1, SLC40A1, SMOX, SORL1, SPOCK2, SRSF5, STARD13, STARD3, TCAP, TET3, TM4SF1, TMC6, TMEM176A, TMOD4, TP63, TRIM15, TUBA4A, TULP4, TXK, UCN2, ULK3, UPK2, VASN, WDR83OS, ZBTB18, ZCCHC14, ZDHHC18
